Paper: PMC4406717
Gene lists read by software from the paper's tables and supplementary files (Rummagene). Names were converted to human gene symbols, whatever the organism studied; row order is not kept.

Column: pone.0123175.s004.docx-0-Human_Gene
Caption: adjacent normal tissues (green triangle) and tumor tissues (red triangle) (Fig 1B, details in **S2 Table**)  All HBV-human fusions detected.(DOCX)  Click here for additional data file
Genes (17): AHSG, UPF2, CCNE1, RPS28, FN1, RHPN2, MYH1, AMBP, TPT1, TRIR, SNAP91, GTF2I, MED13L, APOA2, PRC1, SLF2, MLLT11
